Paper: PMC3667631
Gene lists read by software from the paper's tables and supplementary files (Rummagene). Names were converted to human gene symbols, whatever the organism studied; row order is not kept.

Column: elife-00658.pdf-5-Symbol; elife-00658.nxml--Symbol
Caption: cDNA was synthesized with Superscript III (Invitrogen). Primers for each gene (sequence shown below, **Table 3**)  Primer sequences used for detecting mRNA for the respective PIMS in N2 cellsDOI: http://dx.doi.org/10.7554/eLife.00658.018TRPM5CCR9PLEK2TAB1KCNIP3SILVSIPA1HPRT1MUC5ACGPR62PAG1ATF6SREBF1MAPK15SUR1NFKB1CCBP2GRIK4GAPDH
Genes (33): PAG1, TRPM5, ATF6, GALR3, GRIK4, NFKB1, SCN3A, ABCC8, CCR9, SCN2A, KCNIP3, NRAS, PMEL, SREBF1, MAPK15, CRHR1, PCDHA8, CX3CR1, OBSCN, GPR101, LY6G6F, SIPA1, NTRK1, PLEK2, TBXA2R, MAPK8IP2, NCR1, RXFP2, NOS2, PLAA, GPR62, TAB1, SSTR3

Column: elife-00658.pdf-7-SUR1
Genes (14): SIPA1, GPR62, ATF6, MAPK15, SREBF1, NFKB1, GRIK4, KCNIP3, TRPM5, PMEL, PLEK2, PAG1, TAB1, CCR9

Column: elife-00658.nxml--Gene
Genes (18): SREBF1, PLEK2, ATF6, MUC5AC, MAPK15, NFKB1, KCNIP3, GPR62, GAPDH, SIPA1, PAG1, PMEL, TRPM5, ABCC8, GRIK4, CCR9, TAB1, HPRT1
